Paper: PMC9651068
Gene lists read by software from the paper's tables and supplementary files (Rummagene). Names were converted to human gene symbols, whatever the organism studied; row order is not kept.

Column: pgpm-15-943.nxml--Gene
Caption: a clinical decision support system (Figure 1) following the results of the PGx test (**Table 2**)  Patient’s PGx ResultsCYP2B6CYP2C9CYP2C19CYP2D6‡CYP3A4CYP3A5
Genes (5): CYP2C19, CYP3A5, CYP2C9, CYP2D6, CYP2B6
